Paper: PMC13551736
Gene lists read by software from the paper's tables and supplementary files (Rummagene). Names were converted to human gene symbols, whatever the organism studied; row order is not kept.

Column: 12967_2026_8480_MOESM2_ESM.docx-0-Gene
Genes (6): CCL2 CXCL12 GAPDH PLCG1 PTK2B SFRP2

Column: 12967_2026_8480_MOESM3_ESM.docx-0-Primary_antibodies
Genes (10): ADH6 ALDOA ALDOC GAPDH HK2 LDHA PKM PTK2B SFRP2 SLC2A1
